Paper: PMC11890565
Gene lists read by software from the paper's tables and supplementary files (Rummagene). Names were converted to human gene symbols, whatever the organism studied; row order is not kept.

Column: 41523_2025_Article_740.nxml-Table_2-Gene_mutation
Genes (5): TP53, PIK3R1, PIK3CA, PTEN, NF1
